Paper: PMC10605842
Source: Rummagene, which extracts columns of genes from supplementary tables. Genes are given as human symbols even where the study used another organism, and not in the table's order.

Column: 12862_2023_2167_MOESM11_ESM.xlsx-Sheet1-Unnamed_4
Caption: Louis MO, followed by purification and elution using Qiagen RNeasy Kit (Qiagen, Germany; cat. #7**4**)  Additional file 11: Table S4. Mouse and human gene models and probe IDs
Genes (6): CORO7, GAPDH, PHIP, RGMB, RGS6, TMOD1
